Paper: PMC9604352
Source: Rummagene, which extracts columns of genes from supplementary tables. Genes are given as human symbols even where the study used another organism, and not in the table's order.

Column: ijms-23-12694.nxml--Gene
Caption: as an internal reference [68]. The primers used in the experiment are listed in **Table 1**  Primers used in this studyIL-10CXCL1MPONEMMP9MMP3Arg-1TNF-αCXCL9CXCL10CCL5IL-1βLgals3IL-6CCL3CCL2GAPDH
Genes (13): CCL2 CCL3 CCL5 CXCL1 CXCL10 CXCL9 ELANE GAPDH IL10 IL6 MMP3 MMP9 MPO
